Paper: PMC11808505
Source: Rummagene, which extracts columns of genes from supplementary tables. Genes are given as human symbols even where the study used another organism, and not in the table's order.

Column: mmc1.xlsx-Table_S4-Table_S4_Astrocyte_significantly_upregulated_differentially_expressed_genes_in_Parkinson_s_disease_samples
Genes (366): ABCA1 ABHD2 ABI2 ACSL6 AEBP1 AGO2 AGO3 AHNAK AK3 ALDH1L1 ALDH2 ALDOC AMER2 ANO8 APOE AQP1 AQP4 ARGLU1 ARHGAP5 ARHGEF10 ARL6IP1 ATP1A2 ATP1B2 ATP5F1E ATP5ME B4GALNT4 BAG3 BCL6 BOC C14orf132 C1orf198 C3 C6orf62 CALM1 CALM2 CAMK2N1 CANX CAPN2 CBX5 CCDC144A CD44 CD59 CD63 CD81 CD99 CEBPD CHD2 CHD4 CHDH CHI3L1 CHORDC1 CLK1 CLU COL27A1 COL5A3 COL6A1 CPAMD8 CPE CRB2 CRYAB CSRP1 CST3 CTSD DAAM1 DDR2 DDX17 DDX3X DDX5 DNAJB1 DNAJB2 DNAJB6 DOCK7 DPP7 DPYSL2 DST DYNC1LI2 ECE1 EEF1A1 EEF1D EIF1 EIF4A1 EIF5 ENHO ENO2 EPHX1 EPM2AIP1 ERBIN EZR FAM107A FAM133B FAM181B FAU FBXO2 FGF2 FGFR1 FLNA FTH1 FTL FXR1 FXYD1 FZD3 GABARAP GABRG1 GATAD1 GATM GFAP GJA1 GLG1 GNAS GPRC5B GPT2 GRAMD2B GTF2I H3-3A HHATL HIF3A HILPDA HMBOX1 HNRNPA2B1 HNRNPA3 HNRNPDL HNRNPU HOOK3 HP1BP3 HSP90AA1 HSP90AB1 HSP90B1 HSPA1A HSPA1B HSPA5 HSPA8 HSPA9 HSPB1 HSPD1 HSPE1 HSPH1 IDS IFRD1 IGFBP5 IGFBP7 IL6ST INPPL1 INTS6 IRF2BP2 IRS2 ITGAV ITGB8 ITM2B ITPRID2 KAT2A KCNJ10 KIAA0930 KIF1A KLC1 KLHL24 KMT2A KNOP1 KTN1 LAMP2 LCOR LENG8 LNPEP LRRC8A LTBP3 MACF1 MAFG MAP1B MAP3K2 MARCHF6 MARCKS MATN2 MAVS METRN MICALL2 MIF MKNK2 MLLT6 MT1F MT1G MT1M MT1X MT3 MTSS2 MXD4 MXI1 NACC2 NAIP NAP1L1 NDRG2 NDUFA13 NDUFS1 NFASC NFIC NFKBIA NPDC1 NPEPPS NR2F1 NSD3 NUDT3 NUFIP2 NUPR1 OAZ1 OGA OGFRL1 OGT PABPN1 PAGR1 PAPOLA PAXBP1 PBXIP1 PCBP2 PCDH17 PCSK7 PEA15 PEBP1 PFKP PHYHD1 PKD1 PLCG2 PLEC PLIN5 PLOD2 PLXNB1 PMP2 PNISR PNPLA6 PNRC1 POLR2J3 POU3F2 POU3F3 PPM1K PPP1R3E PRCP PRKX PRNP PRRC2C PRRT2 PRXL2A PSAP PTCHD1 PTGES3 PTOV1 PTTG1IP PURA PWWP3A RANBP3L RASL12 RHOBTB3 RHPN1 RPL13 RPL18 RPL28 RPL30 RPL32 RPL36 RPL37 RPL37A RPL41 RPL5 RPL6 RPL8 RPL9 RPLP1 RPS12 RPS14 RPS15 RPS18 RPS19 RPS2 RPS21 RPS24 RPS27 RPS28 RPS29 RPS6KA5 RPS8 RPS9 RUFY3 RXRA S100A6 SACS SAFB2 SAMD4B SARAF SDC4 SELENOP SELENOW SEPTIN2 SEPTIN7 SEPTIN8 SERF2 SERPINA3 SERPINB6 SERPINE2 SIRPA SLC22A17 SLC25A18 SLC25A29 SLC38A1 SLC38A2 SLC5A3 SLC7A11 SLITRK5 SMARCC2 SMG1 SMTN SNORC SNRNP70 SOX9 SPARC SPEN SQSTM1 SREK1 SRRM2 STARD3 STOM STX16 SUGP2 SUN2 SYNM SYT11 TACC1 TAF1D TEAD1 TECR TJP2 TKT TLR4 TMBIM6 TMEM132A TMEM245 TMEM47 TMT1A TNRC6B TOB2 TOGARAM2 TPD52L1 TPM1 TPP1 TPT1 TRIL TRIM8 TUG1 TUT4 UBC UBE2D3 UBE2G2 UBN2 VAMP2 VAPA VCAN VEGFA VPS13C VSIR WDR6 WFS1 ZBTB16 ZBTB37 ZBTB7A ZFAND5 ZFP36L1 ZFP36L2 ZKSCAN1 ZMAT3 ZNF106 ZNF207

Column: mmc1.xlsx-Table_S4-Unnamed_1
Genes (379): ABCA1 ABHD2 ABI2 ACSL6 AEBP1 AGO2 AGO3 AHNAK AK3 ALDH1L1 ALDH2 ALDOC AMER2 ANO8 APOE AQP1 AQP4 ARGLU1 ARHGAP5 ARHGEF10 ARL6IP1 ATP1A2 ATP1B2 ATP5F1E ATP5ME B4GALNT4 BAG3 BCL6 BOC C14orf132 C1orf198 C3 C6orf62 CALM1 CALM2 CAMK2N1 CANX CAPN2 CBX5 CCDC144A CD44 CD59 CD63 CD81 CD99 CEBPD CHD2 CHD4 CHDH CHI3L1 CHORDC1 CLK1 CLU COL27A1 COL5A3 COL6A1 CPAMD8 CPE CRB2 CRYAB CSRP1 CST3 CTSD DAAM1 DDR2 DDX17 DDX3X DDX5 DNAJB1 DNAJB2 DNAJB6 DOCK7 DPP7 DPYSL2 DST DYNC1LI2 ECE1 EEF1A1 EEF1D EIF1 EIF4A1 EIF5 ENHO ENO2 EPHX1 EPM2AIP1 ERBIN EZR FAM107A FAM133B FAM181B FAU FBXO2 FGF2 FGFR1 FLNA FTH1 FTL FXR1 FXYD1 FZD3 GABARAP GABRG1 GATAD1 GATM GFAP GJA1 GLG1 GNAS GPRC5B GPT2 GRAMD2B GTF2I H3-3A HHATL HIF3A HILPDA HMBOX1 HNRNPA2B1 HNRNPA3 HNRNPDL HNRNPU HOOK3 HP1BP3 HSP90AA1 HSP90AB1 HSP90B1 HSPA1A HSPA1B HSPA5 HSPA8 HSPA9 HSPB1 HSPD1 HSPE1 HSPH1 IDS IFRD1 IGFBP5 IGFBP7 IL6ST INPPL1 INTS6 IRF2BP2 IRS2 ITGAV ITGB8 ITM2B ITPRID2 KAT2A KCNJ10 KIAA0930 KIF1A KLC1 KLHL24 KMT2A KNOP1 KTN1 LAMP2 LCOR LENG8 LNPEP LRRC8A LTBP3 MACF1 MAFG MAP1B MAP3K2 MARCHF6 MARCKS MATN2 MAVS METRN MICALL2 MIF MKNK2 MLLT6 MT-ATP6 MT-CO1 MT-CO2 MT-CO3 MT-CYB MT-ND1 MT-ND2 MT-ND3 MT-ND4 MT-ND4L MT-ND5 MT1F MT1G MT1M MT1X MT3 MTSS2 MXD4 MXI1 NACC2 NAIP NAP1L1 NDRG2 NDUFA13 NDUFS1 NFASC NFIC NFKBIA NPDC1 NPEPPS NR2F1 NSD3 NUDT3 NUFIP2 NUPR1 OAZ1 OGA OGFRL1 OGT PABPN1 PAGR1 PAPOLA PAXBP1 PBXIP1 PCBP2 PCDH17 PCSK7 PEA15 PEBP1 PFKP PHYHD1 PKD1 PLCG2 PLEC PLIN5 PLOD2 PLXNB1 PMP2 PNISR PNPLA6 PNRC1 POLR2J3 POU3F2 POU3F3 PPM1K PPP1R3E PRCP PRKX PRNP PRRC2B PRRC2C PRRT2 PRXL2A PSAP PTCHD1 PTGES3 PTOV1 PTTG1IP PURA PWWP3A RANBP3L RASL12 RHOBTB3 RHPN1 RPL13 RPL18 RPL28 RPL30 RPL32 RPL36 RPL37 RPL37A RPL41 RPL5 RPL6 RPL8 RPL9 RPLP1 RPS12 RPS14 RPS15 RPS18 RPS19 RPS2 RPS21 RPS24 RPS27 RPS28 RPS29 RPS6KA5 RPS8 RPS9 RUFY3 RXRA S100A6 SACS SAFB2 SAMD4B SARAF SDC4 SELENOP SELENOW SEPTIN2 SEPTIN7 SEPTIN8 SERF2 SERPINA3 SERPINB6 SERPINE2 SIRPA SLC22A17 SLC25A18 SLC25A29 SLC38A1 SLC38A2 SLC5A3 SLC7A11 SLITRK5 SMARCC2 SMG1 SMTN SNORC SNRNP70 SOD2 SOX9 SPARC SPEN SQSTM1 SREK1 SRRM2 STARD3 STOM STX16 SUGP2 SUN2 SYNM SYT11 TACC1 TAF1D TEAD1 TECR TJP2 TKT TLR4 TMBIM6 TMEM132A TMEM245 TMEM47 TMT1A TNRC6B TOB2 TOGARAM2 TPD52L1 TPM1 TPP1 TPT1 TRIL TRIM8 TUG1 TUT4 UBC UBE2D3 UBE2G2 UBN2 VAMP2 VAPA VCAN VEGFA VPS13C VSIR WDR6 WFS1 ZBTB16 ZBTB37 ZBTB7A ZFAND5 ZFP36L1 ZFP36L2 ZKSCAN1 ZMAT3 ZNF106 ZNF207

Column: mmc1.xlsx-Table_S5-Table_S5_The_details_of_astrocyte_subcluster_differentially_expressed_genes
Genes (1813): AAK1 AASS ABCA1 ABCA2 ABCA8 ABHD18 ABHD2 ABI1 ABI2 ABLIM1 ABR ACACA ACACB ACADVL ACAP2 ACOT11 ACSBG1 ACSL3 ACSL6 ACSS1 ACSS3 ACTB ACTG1 ACTN4 ACYP2 ADCY2 ADCY8 ADCYAP1R1 ADGRA3 ADGRB3 ADGRG1 ADGRL3 ADIPOR2 ADK AEBP1 AFDN AFF1 AFF4 AGAP1 AGBL4 AGO2 AGPAT4 AGT AHCYL1 AHCYL2 AHNAK AIG1 AKAP13 AKAP6 AKT3 ALCAM ALDH1A1 ALDH1L1 ALDH2 ALDH7A1 ALDOA ALDOC AMBRA1 AMD1 AMER2 ANAPC5 ANGPTL4 ANK2 ANK3 ANKAR ANKDD1A ANKFN1 ANKHD1 ANKIB1 ANKRD12 ANKRD17 ANKRD26 ANKRD28 ANKRD36C ANKRD44 ANKS1B ANLN ANO8 ANOS1 ANTXR1 AP2M1 AP3B1 APBA2 APBB1 APC APC2 APLP1 APOC1 APOD APOE APP APPL2 AQP1 AQP4 ARAP2 ARB2A ARFGEF3 ARGLU1 ARHGAP21 ARHGAP23 ARHGAP26 ARHGAP31 ARHGAP32 ARHGAP42 ARHGAP5 ARHGEF10 ARHGEF10L ARHGEF12 ARHGEF2 ARHGEF26 ARHGEF4 ARHGEF6 ARL17B ARL6IP1 ARL6IP5 ARL8A ARMC9 ARNT2 ARPP19 ARRB1 ASAP1 ASAP2 ASH1L ASPH ASPNAT ASTN1 ASTN2 ATG7 ATM ATP13A4 ATP1A2 ATP1B1 ATP1B2 ATP2B2 ATP2B4 ATP5F1E ATP5MC2 ATP5ME ATP5PF ATP6AP2 ATP6V0B ATP6V0C ATP8A1 ATP9B ATRX ATXN1 ATXN10 ATXN7L1 AUTS2 B2M B3GAT1 B4GALNT4 BAALC BAG3 BAZ2B BBOX1 BBX BCAR3 BCAS1 BCAS3 BCKDHB BCL2 BCL6 BCLAF1 BCOR BCR BEST1 BEX3 BEX4 BHLHE41 BICD1 BIN1 BIRC6 BLOC1S1 BLTP1 BMP2K BMPR1A BMPR1B BMPR2 BNIP3L BOC BOD1L1 BRAF BRINP1 BRINP3 BRWD1 BSG BTBD9 BTF3 BTRC C11orf58 C18orf32 C1orf122 C1orf198 C1orf21 C2orf72 C6orf62 CA2 CABLES1 CACHD1 CACNA1C CACNA2D1 CACNA2D3 CACNB2 CADM1 CADM2 CADPS2 CALD1 CALM1 CALM2 CALN1 CAMK1D CAMK2B CAMK2D CAMK2G CAMK2N1 CAMKMT CAMTA1 CANX CAPN2 CAPN3 CARNS1 CASK CBFA2T2 CBR1 CBR4 CCDC14 CCDC144A CCDC82 CCDC88A CCDC91 CCNI CCNL1 CCNL2 CCNY CCP110 CCSER2 CD164 CD22 CD38 CD44 CD46 CD47 CD63 CD81 CD9 CD99 CDC14B CDC37 CDC42 CDC42BPA CDC42EP4 CDH10 CDH2 CDH20 CDH23 CDHR3 CDK14 CDK18 CDK19 CDKAL1 CDKN1C CEBPD CECR2 CELF2 CEP112 CEP170 CEP350 CEP85L CERCAM CFAP70 CFL1 CFL2 CHCHD2 CHCHD3 CHD2 CHD4 CHD6 CHD9 CHI3L1 CHKA CHL1 CHPT1 CHST11 CIRBP CKB CLASP1 CLASP2 CLDN11 CLDND1 CLEC16A CLIP1 CLK1 CLMN CLU CMTM5 CNDP1 CNKSR2 CNN3 CNP CNPY2 CNTN1 CNTN2 CNTNAP2 CNTNAP3B COG5 COL19A1 COL21A1 COL27A1 COL4A5 COL5A3 COL9A2 COLEC12 COMMD1 COPA COPE CORO2B COX4I1 COX5B COX6A1 COX6B1 COX6C COX7A2 COXFA4 CPAMD8 CPE CPEB3 CPEB4 CPQ CRACD CRADD CRB1 CRB2 CRBN CREB5 CREBBP CREBRF CREBZF CRLF3 CRYAB CSDE1 CSGALNACT1 CSMD1 CSMD3 CSNK1A1 CSRP1 CST3 CSTPP1 CTBP2 CTDSPL CTIF CTNNA1 CTNNA2 CTNNA3 CTNND2 CTSD CUX1 CXXC5 CYLD CYTH1 DAAM1 DAAM2 DAPK1 DBI DBNDD2 DCLK1 DCLK2 DDAH1 DDIT4 DDR1 DDX17 DDX18 DDX24 DDX39B DDX3X DDX5 DENND1A DENND2A DENND2B DENND4A DENND5B DGKB DGKG DGKI DHRSX DICER1 DIP2A DIP2B DIP2C DIS3L2 DKK3 DLC1 DLG1 DLG2 DLGAP1 DMD DNAAF9 DNAH7 DNAJA1 DNAJB1 DNAJB2 DNAJB6 DNAJC1 DNAJC6 DNM3 DOCK1 DOCK10 DOCK3 DOCK4 DOCK5 DOCK7 DOCK9 DPF3 DPH6 DPP10 DPP6 DPP7 DPY19L3 DPYD DPYSL2 DRC11 DRC8 DSCAM DSEL DST DTNA DTNB DYM DYNC1H1 DYNC1I2 DYNC1LI2 DYNC2H1 DYNC2I1 DYNLL1 DYNLRB1 ECE1 ECHDC2 EDF1 EDIL3 EDNRB EEF1A1 EEF1D EEF1G EEF2 EEIG1 EFEMP1 EFHD1 EFR3B EGFR EGLN3 EHBP1 EHMT1 EID1 EIF1 EIF1AX EIF2S2 EIF3E EIF4A1 EIF4A2 EIF4G3 EIF5 ELAVL1 ELAVL3 ELF2 ELMO1 ELOB ELOVL1 ELP4 EMC10 EMC2 EML6 ENDOD1 ENHO ENO1 ENOSF1 ENOX1 ENPP2 ENPP4 ENSA ENTREP1 EPB41L1 EPB41L2 EPC1 EPHX1 EPM2AIP1 EPN2 EPS15L1 ERBB3 ERBB4 ERBIN ERC1 ERMN ESRRG ETNPPL ETV6 EVI2A EVI5 EWSR1 EXOC4 EXOC6B EXT1 EYA1 EYA2 F3 FA2H FADS2 FADS3 FAF1 FAIM2 FAM107A FAM107B FAM120B FAM133B FAM13C FAM168A FAM171A1 FAM181B FAR1 FARP1 FARS2 FAT3 FAU FAXDC2 FBXL17 FBXL7 FBXO11 FBXO2 FBXO7 FCHSD2 FER FEZ1 FGD4 FGF1 FGF2 FGFR1 FGFR1OP2 FGFR2 FGFR3 FGGY FHIT FIGN FIS1 FKBP5 FKBP8 FLNA FLRT2 FMN2 FMNL2 FNBP1 FNBP1L FNDC3B FNIP1 FOXN3 FOXO1 FOXO3 FOXP1 FRMD4A FRMD4B FRMD5 FRMPD2 FRYL FSTL5 FTH1 FTL FTO FUS FUT8 FUT9 FXR1 FXYD1 FYN FZD3 GAB1 GAB2 GABARAP GABARAPL2 GABBR1 GABRB1 GABRG1 GALNT18 GAN GAPDH GAREM1 GARNL3 GAS7 GATAD1 GATM GBF1 GDI1 GFAP GINS3 GJA1 GLI2 GLI3 GLIS3 GLTP GLUD1 GLUL GMPR GNAI1 GNAI2 GNAO1 GNAQ GNAS GNG7 GOLGA7 GOLGA8B GOLGB1 GOLM2 GPAM GPATCH8 GPBP1 GPC5 GPC6 GPHN GPM6A GPM6B GPR37 GPR37L1 GPRC5B GPT2 GPX4 GRAMD1B GRAMD1C GRAMD2B GRID1 GRID2 GRIK4 GRINA GRM5 GSTP1 GTF2I GTF2IRD1 GUK1 H3-3A H3-3B HAPLN2 HDAC4 HDAC8 HECTD4 HEPACAM HEPN1 HERC1 HES1 HHATL HHIP HIBCH HIF1A HIF3A HILPDA HINT1 HIP1 HIP1R HIPK2 HIVEP3 HLA-A HMBOX1 HMGB1 HMGN1 HMGN3 HNRNPA1 HNRNPA2B1 HNRNPA3 HNRNPC HNRNPDL HNRNPH1 HNRNPK HNRNPL HNRNPU HOOK3 HP1BP3 HPSE2 HSP90AA1 HSP90AB1 HSP90B1 HSPA2 HSPA5 HSPA8 HSPB1 HSPD1 HSPE1 HTRA1 HYDIN ICA1L ID2 ID3 ID4 IDH2 IDS IFITM3 IFRD1 IFT88 IGF1R IGFBP7 IGSF11 IGSF8 IL17D IL1RAPL1 IMMP2L INF2 INO80D INPP5D INPPL1 INSR INTS11 INTS6 IQCK IQGAP1 IRAG1 IRF2BP2 IRS2 ITFG1 ITGA7 ITGAV ITGB1 ITGB4 ITGB5 ITGB8 ITM2B ITM2C ITPKB ITPR2 ITPRID2 ITSN1 JAKMIP2 JAM3 JARID2 JMJD1C JUN JUND KALRN KANK1 KANSL1 KANSL1L KAT2A KAT2B KAZN KCND2 KCNJ10 KCNMA1 KCNN3 KCTD7 KDM2A KDM5B KIAA0319 KIAA0930 KIAA1217 KIAA1671 KIAA1755 KIAA1958 KIDINS220 KIF13A KIF1A KIF1B KIF21A KLC1 KLF12 KLHL24 KLHL32 KLK6 KMT2A KMT2E KNDC1 KNOP1 KPNB1 KRTCAP2 KTN1 LAMA1 LAMA4 LAMP1 LAMP2 LANCL1 LARP6 LCNL1 LCOR LDB3 LDLRAD3 LDLRAD4 LENG8 LGALS3BP LGI1 LGI4 LGR4 LGR6 LHPP LIFR LIMCH1 LIMS1 LINGO1 LIPA LMBRD1 LMTK1 LPGAT1 LPIN1 LPP LRBA LRIG1 LRP1 LRP1B LRP2 LRP4 LRP6 LRRC37A3 LRRC4C LRRC8A LRRFIP2 LSAMP LSM14A LSS LTBP1 LTBP3 LUC7L2 LUC7L3 LUZP2 MACF1 MACROD2 MAG MAGI1 MAGI2 MAGI3 MAL MALRD1 MAML2 MAN2A1 MAP1A MAP1B MAP2 MAP2K5 MAP3K2 MAP3K5 MAP3K7 MAP4 MAP4K3 MAP4K4 MAP4K5 MAP7 MAP7D1 MAPK10 MAPK4 MAPK8 MAPK8IP1 MAPRE2 MAPT MARCHF3 MARCHF6 MARCKS MARCKSL1 MAST4 MAT2A MAX MBD5 MBNL2 MBOAT2 MBP MCC MCL1 MDM4 ME1 MED12L MED13L MEF2A MEIS2 METRN METTL15 MFHAS1 MGAT4C MGST1 MGST3 MIB1 MICAL3 MICALL2 MID1 MID1IP1 MIF MIGA1 MINK1 MKLN1 MLC1 MLLT10 MMD2 MOB3B MOBP MOG MORF4L1 MPC1 MPHOSPH8 MPRIP MRAS MRFAP1 MSI2 MSRA MT1E MT1F MT1G MT1M MT1X MT2A MT3 MTCH1 MTDH MTMR3 MTSS2 MTUS1 MXD4 MXI1 MYBPC1 MYL6 MYLK MYO6 MYO9A MYO9B MYOM1 MYRF N4BP2L2 NAALADL2 NACA NACC2 NALCN NALF1 NAP1L1 NASP NAV2 NAV3 NBEA NBEAL1 NBPF19 NCAM1 NCAM2 NCAN NCKAP5 NCOA1 NCOA2 NCOA7 NCOR2 NDRG1 NDRG2 NDUFA11 NDUFA13 NDUFB2 NDUFB7 NDUFC2 NDUFS1 NDUFS2 NDUFS7 NEBL NECAB1 NEDD4L NEGR1 NEK1 NEK11 NEMF NEO1 NF1 NFASC NFAT5 NFIA NFIB NFIC NFIX NFKBIA NHSL1 NICOL1 NKAIN2 NKAIN3 NKAIN4 NKTR NKX6-2 NLGN4Y NME3 NMT1 NOVA1 NPAS2 NPAS3 NPC1 NPC2 NPDC1 NPEPPS NPHP3 NPL NR2F1 NR3C1 NR3C2 NR6A1 NRCAM NRF1 NRG3 NRP2 NRXN1 NRXN3 NSD3 NSMCE2 NSMF NT5C2 NTM NTN1 NTNG1 NTRK2 NTRK3 NUCKS1 NUFIP2 NUMA1 NUMB NUPR1 NXPE3 OAZ1 OCIAD1 OGA OGFRL1 OGT OLFM2 OLIG1 OMG OPALIN OPHN1 OSBPL11 OSBPL1A OSBPL6 OSBPL9 OTUD7A P2RX7 PABPN1 PACS1 PACS2 PADI2 PAFAH1B1 PAFAH1B2 PAGR1 PALLD PALM PAMR1 PAPLN PAPOLA PAQR6 PAQR8 PARD3 PARD3B PAXBP1 PBRM1 PBX1 PBXIP1 PCBP1 PCBP2 PCBP4 PCCA PCDH17 PCDH7 PCDH9 PCGF5 PCSK5 PCSK7 PDE1C PDE4B PDE4D PDE4DIP PDE7B PDE8A PDGFRB PDLIM5 PDXDC1 PDZD2 PDZRN3 PDZRN4 PEA15 PEAK1 PEBP1 PEBP4 PER3 PEX5L PFDN2 PFDN5 PFKFB3 PFKL PFKP PGRMC1 PHACTR3 PHACTR4 PHF21A PHF21B PHGDH PHKA1 PHKG1 PHLDB1 PHLPP1 PHYHD1 PHYHIPL PI4KA PIBF1 PICALM PID1 PIK3C2A PILRB PIP4K2A PITPNC1 PITPNM2 PJA2 PKD1 PKM PLAAT3 PLCB1 PLCG2 PLD5 PLEC PLEKHA1 PLEKHA5 PLEKHA6 PLEKHA7 PLEKHB1 PLEKHG1 PLEKHG3 PLEKHH1 PLIN5 PLLP PLOD2 PLP1 PLPP1 PLPP2 PLPP3 PLXDC2 PLXNA2 PLXNB1 PMP2 PMP22 PNISR PNPT1 POLR2F POLR2J3 PON2 POU2F1 POU3F2 POU3F3 PPA1 PPDPF PPFIA1 PPFIA2 PPIA PPIB PPIG PPM1K PPM1L PPP1CB PPP1R12A PPP1R14A PPP1R1B PPP1R3E PPP1R9A PPP2R2B PPP2R5A PPP3CA PPP6R2 PPP6R3 PRCP PRDM16 PRDX1 PRDX6 PREPL PREX1 PREX2 PRICKLE2 PRKACB PRKCA PRKCE PRKCSH PRKD1 PRKG1 PRKRIP1 PRKX PRNP PRP4K PRPF38B PRRC2C PRRT2 PRRX1 PRTFDC1 PRUNE2 PRXL2A PSAP PSAT1 PSD2 PSD3 PSMA7 PSME4 PSRC1 PTBP2 PTCD3 PTCH2 PTCHD1 PTGDS PTGES3 PTK2 PTMA PTN PTP4A2 PTPN13 PTPRA PTPRD PTPRF PTPRG PTPRK PTPRM PTPRS PTPRZ1 PTTG1IP PURA PUS7L PWWP2A PWWP3A PXK PYGB QDPR QKI R3HDM1 RAB10 RAB11A RAB11B RAB31 RAB40B RAB6A RABAC1 RABGAP1 RABGAP1L RAC1 RACK1 RAD51B RALGDS RALGPS1 RALYL RAMP1 RANBP3L RAPGEF3 RAPGEF5 RASGEF1B RASL12 RASSF4 RASSF8 RBFOX1 RBFOX2 RBM25 RBM28 RBM39 RBM5 RBM6 RBMS3 RBPJ RBPMS RBX1 RDX REPS1 RERE RETREG1 REV3L RFC1 RFTN2 RFX2 RFX3 RFX4 RFX7 RGCC RGL1 RGMA RGS6 RGS7 RHBDL3 RHOA RHOB RHOBTB3 RHOU RHPN1 RICTOR RIF1 RIMKLB RIN2 RNASE1 RNASEK RNF111 RNF13 RNF130 RNF19A RNF19B RNF213 RNF220 RNF38 RNH1 RNMT RNPC3 RO60 ROGDI RORA RORB RPL10 RPL10A RPL11 RPL12 RPL13 RPL13A RPL14 RPL15 RPL17 RPL18 RPL18A RPL19 RPL21 RPL22 RPL23 RPL23A RPL24 RPL26 RPL27A RPL28 RPL29 RPL3 RPL30 RPL31 RPL32 RPL34 RPL35 RPL35A RPL36 RPL36A RPL36AL RPL37 RPL37A RPL38 RPL39 RPL4 RPL41 RPL5 RPL6 RPL7 RPL7A RPL8 RPL9 RPLP0 RPLP1 RPLP2 RPRD2 RPS11 RPS12 RPS13 RPS14 RPS15 RPS15A RPS16 RPS17 RPS18 RPS19 RPS2 RPS20 RPS21 RPS23 RPS24 RPS25 RPS26 RPS27 RPS27A RPS27L RPS28 RPS3 RPS3A RPS4X RPS5 RPS6 RPS6KA2 RPS7 RPS8 RPS9 RPSA RRBP1 RSRP1 RTN3 RTN4 RUFY2 RUFY3 RUNX1T1 RXRA RYR1 RYR3 S100A6 S100B SAFB2 SAMD4A SAMD4B SARAF SASH1 SAT1 SAT2 SBF2 SCAF11 SCAPER SCARA3 SCARB2 SCD SCLT1 SCMH1 SCRG1 SDC4 SDCCAG8 SEC62 SECISBP2L SELENOP SELENOW SEMA3B SEMA4B SEMA4D SEMA6A SENP6 SEPTIN2 SEPTIN4 SEPTIN7 SEPTIN8 SERF2 SERINC1 SERINC3 SERINC5 SERPINA3 SERPINE2 SERPINI2 SET SF1 SF3B1 SFMBT2 SFPQ SFXN5 SGCD SGIP1 SGK1 SGK3 SH3BP2 SH3D19 SH3GL2 SH3GLB2 SH3PXD2B SHANK2 SHISA6 SHROOM3 SHTN1 SIK2 SIK3 SIL1 SIPA1L1 SIRPA SIRT2 SKP1 SLAIN1 SLC12A2 SLC14A1 SLC15A2 SLC1A2 SLC1A3 SLC1A4 SLC20A2 SLC22A17 SLC24A2 SLC24A4 SLC25A12 SLC25A18 SLC25A29 SLC25A3 SLC25A33 SLC25A36 SLC25A37 SLC26A3 SLC27A6 SLC30A10 SLC31A2 SLC35D4 SLC35F1 SLC38A1 SLC38A2 SLC39A11 SLC39A12 SLC3A2 SLC44A1 SLC48A1 SLC4A4 SLC5A3 SLC6A11 SLC6A8 SLC7A11 SLC9A9 SLCO1A2 SLCO3A1 SLF2 SLMAP SMARCA2 SMARCA5 SMG1 SMTN SMYD3 SNAP25 SND1 SNRNP70 SNTA1 SNTB1 SNX29 SOBP SOD1 SON SORBS1 SORCS2 SORL1 SORT1 SOS1 SOX2 SOX5 SOX6 SOX8 SOX9 SPAG9 SPARC SPARCL1 SPART SPATA13 SPATA6 SPATS2L SPCS1 SPCS2 SPECC1 SPEN SPIDR SPIN1 SPIRE1 SPOCK1 SPOCK2 SPOCK3 SPON1 SPP1 SPPL2B SPTAN1 SPTBN4 SQSTM1 SRCIN1 SREBF1 SREK1 SRGAP1 SRGAP3 SRP14 SRPK2 SRPX2 SRRM1 SRRM2 SRSF1 SRSF10 SRSF11 SRSF2 SRSF3 SRSF5 SRSF6 SRSF7 SSBP2 SSH2 SSPN SSR1 ST13 ST18 ST3GAL3 ST7 ST8SIA1 STAG1 STARD13 STARD3 STAT2 STAT3 STK3 STK32A STK33 STMN1 STMN4 STOM STON2 STPG2 STX16 STX8 STXBP5 SUGP2 SUGT1 SUMF1 SUMO2 SUN2 SUPT3H SVIP SYNE1 SYNJ2 SYNM SYPL1 SYT11 SYT17 SYTL4 TAB2 TACC1 TAF15 TAF1D TALDO1 TANK TAOK1 TAOK3 TARDBP TARS3 TBC1D1 TBC1D19 TBC1D22A TBC1D5 TBCA TBCB TBCK TBL1X TCF12 TCF25 TCF4 TCF7L1 TCF7L2 TDRD3 TEAD1 TECR TENM2 TENM4 TERF2IP TESK2 TF TGOLN2 THADA THRB THSD7A TIA1 TIAL1 TIMP2 TIMP3 TJP1 TJP2 TKT TLE4 TLK1 TLN2 TLR4 TMA7 TMBIM6 TMC6 TMCC1 TMED10 TMEM106B TMEM108 TMEM132A TMEM144 TMEM165 TMEM178B TMEM232 TMEM245 TMEM259 TMEM47 TMEM59 TMEM63A TMEM98 TMSB4X TMT1A TMTC1 TMTC2 TMTC4 TNC TNIK TNKS TNR TNRC6A TNRC6C TNS3 TOB2 TOGARAM2 TOM1L2 TOMM7 TPCN1 TPD52L1 TPM1 TPPP TPST1 TPT1 TRA2A TRAK1 TRAPPC12 TRAPPC9 TRIL TRIM2 TRIM59 TRIM8 TRIM9 TRIO TRIP12 TRPM3 TRPS1 TSC22D4 TSHZ2 TSPAN5 TTC14 TTC17 TTC28 TTC3 TTC7B TTLL7 TTN TTYH1 TTYH2 TUBA1A TUBA1B TUBB4A TUFM TUG1 TULP4 TUT4 TXNIP UBA52 UBAC2 UBB UBC UBE2D3 UBE2E2 UBE2G2 UBE4B UBL3 UBL5 UBN2 UBR1 UBR2 UBR3 UBR4 UBR5 UBXN4 UGGT2 UGT8 UNC79 UNC80 UPP2 UQCR11 UQCRB USP16 USP39 USP53 USP54 UST UTRN UTY VAMP2 VAPA VCAN VEGFA VEZF1 VGLL4 VPS13B VPS13C VPS28 VPS53 VSIR VTI1A VWA8 WBP2 WDFY2 WDFY3 WDPCP WDR11 WDR49 WDR6 WDR70 WFS1 WLS WNK1 WSB1 WWC1 WWOX XPR1 YAP1 YIPF4 YPEL2 YWHAB YWHAE YWHAQ YWHAZ YY1 ZBTB16 ZBTB20 ZBTB35 ZBTB7A ZBTB7C ZCCHC24 ZCCHC7 ZDHHC14 ZDHHC20 ZEB1 ZEB2 ZFAND3 ZFAND5 ZFHX3 ZFP36L1 ZFP36L2 ZFPM2 ZFR ZFYVE16 ZHX2 ZHX3 ZKSCAN1 ZMAT1 ZMIZ1 ZNF207 ZNF24 ZNF280D ZNF397 ZNF451 ZNF462 ZNF493 ZNF521 ZNF609 ZNF638 ZNF652 ZNF706 ZNRF3 ZRANB2 ZSWIM5 ZSWIM6

Column: mmc1.xlsx-Table_S5-Unnamed_1
Genes (1826): AAK1 AASS ABCA1 ABCA2 ABCA8 ABHD18 ABHD2 ABI1 ABI2 ABLIM1 ABR ACACA ACACB ACADVL ACAP2 ACOT11 ACSBG1 ACSL3 ACSL6 ACSS1 ACSS3 ACTB ACTG1 ACTN4 ACYP2 ADCY2 ADCY8 ADCYAP1R1 ADGRA3 ADGRB3 ADGRG1 ADGRL3 ADIPOR2 ADK AEBP1 AFDN AFF1 AFF4 AGAP1 AGBL4 AGO2 AGPAT4 AGT AHCYL1 AHCYL2 AHNAK AIG1 AKAP13 AKAP6 AKT3 ALCAM ALDH1A1 ALDH1L1 ALDH2 ALDH7A1 ALDOA ALDOC AMBRA1 AMD1 AMER2 ANAPC5 ANGPTL4 ANK2 ANK3 ANKAR ANKDD1A ANKFN1 ANKHD1 ANKIB1 ANKRD12 ANKRD17 ANKRD26 ANKRD28 ANKRD36C ANKRD44 ANKS1B ANLN ANO8 ANOS1 ANTXR1 AP2M1 AP3B1 APBA2 APBB1 APC APC2 APLP1 APOC1 APOD APOE APP APPL2 AQP1 AQP4 ARAP2 ARB2A ARFGEF3 ARGLU1 ARHGAP21 ARHGAP23 ARHGAP26 ARHGAP31 ARHGAP32 ARHGAP42 ARHGAP5 ARHGEF10 ARHGEF10L ARHGEF12 ARHGEF2 ARHGEF26 ARHGEF4 ARHGEF6 ARL17B ARL6IP1 ARL6IP5 ARL8A ARMC9 ARNT2 ARPP19 ARRB1 ASAP1 ASAP2 ASB3 ASH1L ASPH ASPNAT ASTN1 ASTN2 ATG7 ATM ATP13A4 ATP1A2 ATP1B1 ATP1B2 ATP2B2 ATP2B4 ATP5F1E ATP5MC2 ATP5ME ATP5PF ATP6AP2 ATP6V0B ATP6V0C ATP8A1 ATP9B ATRX ATXN1 ATXN10 ATXN7L1 AUTS2 B2M B3GAT1 B4GALNT4 BAALC BAG3 BAZ2B BBOX1 BBX BCAR3 BCAS1 BCAS3 BCKDHB BCL2 BCL6 BCLAF1 BCOR BCR BEST1 BEX3 BEX4 BHLHE41 BICD1 BIN1 BIRC6 BLOC1S1 BLTP1 BMP2K BMPR1A BMPR1B BMPR2 BNIP3L BOC BOD1L1 BRAF BRINP1 BRINP3 BRWD1 BSG BTBD9 BTF3 BTRC C11orf58 C18orf32 C1orf122 C1orf198 C1orf21 C2orf72 C6orf62 CA2 CABLES1 CACHD1 CACNA1C CACNA2D1 CACNA2D3 CACNB2 CADM1 CADM2 CADPS2 CALD1 CALM1 CALM2 CALN1 CAMK1D CAMK2B CAMK2D CAMK2G CAMK2N1 CAMKMT CAMTA1 CANX CAPN2 CAPN3 CARNS1 CASK CBFA2T2 CBR1 CBR4 CCDC14 CCDC144A CCDC82 CCDC88A CCDC91 CCNI CCNL1 CCNL2 CCNY CCP110 CCSER2 CD164 CD22 CD38 CD44 CD46 CD47 CD63 CD81 CD9 CD99 CDC14B CDC37 CDC42 CDC42BPA CDC42EP4 CDH10 CDH2 CDH20 CDH23 CDHR3 CDK14 CDK18 CDK19 CDKAL1 CDKN1C CEBPD CECR2 CELF2 CEP112 CEP170 CEP350 CEP85L CERCAM CFAP70 CFL1 CFL2 CHCHD2 CHCHD3 CHD2 CHD4 CHD6 CHD9 CHI3L1 CHKA CHL1 CHPT1 CHST11 CIRBP CKB CLASP1 CLASP2 CLDN11 CLDND1 CLEC16A CLIP1 CLK1 CLMN CLU CMTM5 CNDP1 CNKSR2 CNN3 CNP CNPY2 CNTN1 CNTN2 CNTNAP2 CNTNAP3B COG5 COL19A1 COL21A1 COL27A1 COL4A5 COL5A3 COL9A2 COLEC12 COMMD1 COPA COPE CORO2B COX4I1 COX5B COX6A1 COX6B1 COX6C COX7A2 COXFA4 CPAMD8 CPE CPEB3 CPEB4 CPQ CRACD CRADD CRB1 CRB2 CRBN CREB5 CREBBP CREBRF CREBZF CRLF3 CRYAB CSDE1 CSGALNACT1 CSMD1 CSMD3 CSNK1A1 CSRP1 CST3 CSTPP1 CTBP2 CTDSPL CTIF CTNNA1 CTNNA2 CTNNA3 CTNND2 CTSD CUX1 CXXC5 CYLD CYTH1 DAAM1 DAAM2 DAPK1 DBI DBNDD2 DCLK1 DCLK2 DDAH1 DDIT4 DDR1 DDX17 DDX18 DDX24 DDX39B DDX3X DDX5 DENND1A DENND2A DENND2B DENND4A DENND5B DGKB DGKG DGKI DHRSX DICER1 DIP2A DIP2B DIP2C DIS3L2 DKK3 DLC1 DLG1 DLG2 DLGAP1 DMD DNAAF9 DNAH7 DNAJA1 DNAJB1 DNAJB2 DNAJB6 DNAJC1 DNAJC6 DNM3 DOCK1 DOCK10 DOCK3 DOCK4 DOCK5 DOCK7 DOCK9 DPF3 DPH6 DPP10 DPP6 DPP7 DPY19L3 DPYD DPYSL2 DRC11 DRC8 DSCAM DSEL DST DTNA DTNB DYM DYNC1H1 DYNC1I2 DYNC1LI2 DYNC2H1 DYNC2I1 DYNLL1 DYNLRB1 ECE1 ECHDC2 EDF1 EDIL3 EDNRB EEF1A1 EEF1D EEF1G EEF2 EEIG1 EFEMP1 EFHD1 EFR3B EGFR EGLN3 EHBP1 EHMT1 EID1 EIF1 EIF1AX EIF2S2 EIF3E EIF4A1 EIF4A2 EIF4G3 EIF5 ELAVL1 ELAVL3 ELF2 ELMO1 ELOB ELOVL1 ELP4 EMC10 EMC2 EML6 ENDOD1 ENHO ENO1 ENOSF1 ENOX1 ENPP2 ENPP4 ENSA ENTREP1 EPB41L1 EPB41L2 EPC1 EPHX1 EPM2AIP1 EPN2 EPS15L1 ERBB3 ERBB4 ERBIN ERC1 ERMN ESRRG ETNPPL ETV6 EVI2A EVI5 EWSR1 EXOC4 EXOC6B EXT1 EYA1 EYA2 F3 FA2H FADS2 FADS3 FAF1 FAIM2 FAM107A FAM107B FAM120B FAM133B FAM13C FAM168A FAM171A1 FAM181B FAR1 FARP1 FARS2 FAT3 FAU FAXDC2 FBXL17 FBXL7 FBXO11 FBXO2 FBXO7 FCHSD2 FER FEZ1 FGD4 FGF1 FGF2 FGFR1 FGFR1OP2 FGFR2 FGFR3 FGGY FHIT FIGN FIS1 FKBP5 FKBP8 FLNA FLRT2 FMN2 FMNL2 FNBP1 FNBP1L FNDC3B FNIP1 FOXN3 FOXO1 FOXO3 FOXP1 FRMD4A FRMD4B FRMD5 FRMPD2 FRYL FSTL5 FTH1 FTL FTO FUS FUT8 FUT9 FXR1 FXYD1 FYN FZD3 GAB1 GAB2 GABARAP GABARAPL2 GABBR1 GABRB1 GABRG1 GALNT18 GAN GAPDH GAREM1 GARNL3 GAS7 GATAD1 GATM GBF1 GDI1 GFAP GINS3 GJA1 GLI2 GLI3 GLIS3 GLTP GLUD1 GLUL GMPR GNAI1 GNAI2 GNAO1 GNAQ GNAS GNG7 GOLGA7 GOLGA8B GOLGB1 GOLM2 GPAM GPATCH8 GPBP1 GPC5 GPC6 GPHN GPM6A GPM6B GPR37 GPR37L1 GPRC5B GPT2 GPX4 GRAMD1B GRAMD1C GRAMD2B GRID1 GRID2 GRIK4 GRINA GRM5 GSTP1 GTF2I GTF2IRD1 GUK1 H3-3A H3-3B HAPLN2 HDAC4 HDAC8 HECTD4 HEPACAM HEPN1 HERC1 HES1 HHATL HHIP HIBCH HIF1A HIF3A HILPDA HINT1 HIP1 HIP1R HIPK2 HIVEP3 HLA-A HMBOX1 HMGB1 HMGN1 HMGN3 HNRNPA1 HNRNPA2B1 HNRNPA3 HNRNPC HNRNPDL HNRNPH1 HNRNPK HNRNPL HNRNPU HOOK3 HP1BP3 HPSE2 HSP90AA1 HSP90AB1 HSP90B1 HSPA2 HSPA5 HSPA8 HSPB1 HSPD1 HSPE1 HTRA1 HYDIN ICA1L ID2 ID3 ID4 IDH2 IDS IFITM3 IFRD1 IFT88 IGF1R IGFBP7 IGSF11 IGSF8 IL17D IL1RAPL1 IMMP2L INF2 INO80D INPP5D INPPL1 INSR INTS11 INTS6 IQCK IQGAP1 IRAG1 IRF2BP2 IRS2 ITFG1 ITGA7 ITGAV ITGB1 ITGB4 ITGB5 ITGB8 ITM2B ITM2C ITPKB ITPR2 ITPRID2 ITSN1 JAKMIP2 JAM3 JARID2 JMJD1C JUN JUND KALRN KANK1 KANSL1 KANSL1L KAT2A KAT2B KAZN KCND2 KCNJ10 KCNMA1 KCNN3 KCTD7 KDM2A KDM5B KIAA0319 KIAA0930 KIAA1217 KIAA1671 KIAA1755 KIAA1958 KIDINS220 KIF13A KIF1A KIF1B KIF21A KLC1 KLF12 KLHL24 KLHL32 KLK6 KMT2A KMT2E KNDC1 KNOP1 KPNB1 KRTCAP2 KTN1 LAMA1 LAMA4 LAMP1 LAMP2 LANCL1 LARP6 LCNL1 LCOR LDB3 LDLRAD3 LDLRAD4 LENG8 LGALS3BP LGI1 LGI4 LGR4 LGR6 LHPP LIFR LIMCH1 LIMS1 LINGO1 LIPA LMBRD1 LMTK1 LPGAT1 LPIN1 LPP LRBA LRIG1 LRP1 LRP1B LRP2 LRP4 LRP6 LRRC37A3 LRRC4C LRRC8A LRRFIP2 LSAMP LSM14A LSS LTBP1 LTBP3 LUC7L2 LUC7L3 LUZP2 MACF1 MACROD2 MAG MAGI1 MAGI2 MAGI3 MAL MALRD1 MAML2 MAN2A1 MAP1A MAP1B MAP2 MAP2K5 MAP3K2 MAP3K5 MAP3K7 MAP4 MAP4K3 MAP4K4 MAP4K5 MAP7 MAP7D1 MAPK10 MAPK4 MAPK8 MAPK8IP1 MAPRE2 MAPT MARCHF3 MARCHF6 MARCKS MARCKSL1 MAST4 MAT2A MAX MBD5 MBNL2 MBOAT2 MBP MCC MCL1 MDM4 ME1 MED12L MED13L MEF2A MEIS2 METRN METTL15 MFHAS1 MGAT4C MGST1 MGST3 MIB1 MICAL3 MICALL2 MID1 MID1IP1 MIF MIGA1 MINK1 MKLN1 MLC1 MLLT10 MMD2 MOB3B MOBP MOG MORF4L1 MPC1 MPHOSPH8 MPRIP MRAS MRFAP1 MSI2 MSRA MT-ATP6 MT-CO1 MT-CO2 MT-CO3 MT-CYB MT-ND1 MT-ND2 MT-ND3 MT-ND4 MT-ND4L MT-ND5 MT1E MT1F MT1G MT1M MT1X MT2A MT3 MTCH1 MTDH MTMR3 MTSS2 MTUS1 MXD4 MXI1 MYBPC1 MYL6 MYLK MYO6 MYO9A MYO9B MYOM1 MYRF N4BP2L2 NAALADL2 NACA NACC2 NALCN NALF1 NAP1L1 NASP NAV2 NAV3 NBEA NBEAL1 NBPF19 NCAM1 NCAM2 NCAN NCKAP5 NCOA1 NCOA2 NCOA7 NCOR2 NDRG1 NDRG2 NDUFA11 NDUFA13 NDUFB2 NDUFB7 NDUFC2 NDUFS1 NDUFS2 NDUFS7 NEBL NECAB1 NEDD4L NEGR1 NEK1 NEK11 NEMF NEO1 NF1 NFASC NFAT5 NFIA NFIB NFIC NFIX NFKBIA NHSL1 NICOL1 NKAIN2 NKAIN3 NKAIN4 NKTR NKX6-2 NLGN4Y NME3 NMT1 NOVA1 NPAS2 NPAS3 NPC1 NPC2 NPDC1 NPEPPS NPHP3 NPL NR2F1 NR3C1 NR3C2 NR6A1 NRCAM NRF1 NRG3 NRP2 NRXN1 NRXN3 NSD3 NSMCE2 NSMF NT5C2 NTM NTN1 NTNG1 NTRK2 NTRK3 NUCKS1 NUFIP2 NUMA1 NUMB NUPR1 NXPE3 OAZ1 OCIAD1 OGA OGFRL1 OGT OLFM2 OLIG1 OMG OPALIN OPHN1 OSBPL11 OSBPL1A OSBPL6 OSBPL9 OTUD7A P2RX7 PABPN1 PACS1 PACS2 PADI2 PAFAH1B1 PAFAH1B2 PAGR1 PALLD PALM PAMR1 PAPLN PAPOLA PAQR6 PAQR8 PARD3 PARD3B PAXBP1 PBRM1 PBX1 PBXIP1 PCBP1 PCBP2 PCBP4 PCCA PCDH17 PCDH7 PCDH9 PCGF5 PCSK5 PCSK7 PDE1C PDE4B PDE4D PDE4DIP PDE7B PDE8A PDGFRB PDLIM5 PDXDC1 PDZD2 PDZRN3 PDZRN4 PEA15 PEAK1 PEBP1 PEBP4 PER3 PEX5L PFDN2 PFDN5 PFKFB3 PFKL PFKP PGRMC1 PHACTR3 PHACTR4 PHF21A PHF21B PHGDH PHKA1 PHKG1 PHLDB1 PHLPP1 PHYHD1 PHYHIPL PI4KA PIBF1 PICALM PID1 PIK3C2A PILRB PIP4K2A PITPNC1 PITPNM2 PJA2 PKD1 PKM PLAAT3 PLCB1 PLCG2 PLD5 PLEC PLEKHA1 PLEKHA5 PLEKHA6 PLEKHA7 PLEKHB1 PLEKHG1 PLEKHG3 PLEKHH1 PLIN5 PLLP PLOD2 PLP1 PLPP1 PLPP2 PLPP3 PLXDC2 PLXNA2 PLXNB1 PMP2 PMP22 PNISR PNPT1 POLR2F POLR2J3 PON2 POU2F1 POU3F2 POU3F3 PPA1 PPDPF PPFIA1 PPFIA2 PPIA PPIB PPIG PPM1K PPM1L PPP1CB PPP1R12A PPP1R14A PPP1R1B PPP1R3E PPP1R9A PPP2R2B PPP2R5A PPP3CA PPP6R2 PPP6R3 PRCP PRDM16 PRDX1 PRDX6 PREPL PREX1 PREX2 PRICKLE2 PRKACB PRKCA PRKCE PRKCSH PRKD1 PRKG1 PRKRIP1 PRKX PRNP PRP4K PRPF38B PRRC2B PRRC2C PRRT2 PRRX1 PRTFDC1 PRUNE2 PRXL2A PSAP PSAT1 PSD2 PSD3 PSMA7 PSME4 PSRC1 PTBP2 PTCD3 PTCH2 PTCHD1 PTGDS PTGES3 PTK2 PTMA PTN PTP4A2 PTPN13 PTPRA PTPRD PTPRF PTPRG PTPRK PTPRM PTPRS PTPRZ1 PTTG1IP PURA PUS7L PWWP2A PWWP3A PXK PYGB QDPR QKI R3HDM1 RAB10 RAB11A RAB11B RAB31 RAB40B RAB6A RABAC1 RABGAP1 RABGAP1L RAC1 RACK1 RAD51B RALGDS RALGPS1 RALYL RAMP1 RANBP3L RAPGEF3 RAPGEF5 RASGEF1B RASL12 RASSF4 RASSF8 RBFOX1 RBFOX2 RBM25 RBM28 RBM39 RBM5 RBM6 RBMS3 RBPJ RBPMS RBX1 RDX REPS1 RERE RETREG1 REV3L RFC1 RFTN2 RFX2 RFX3 RFX4 RFX7 RGCC RGL1 RGMA RGS6 RGS7 RHBDL3 RHOA RHOB RHOBTB3 RHOU RHPN1 RICTOR RIF1 RIMKLB RIN2 RNASE1 RNASEK RNF111 RNF13 RNF130 RNF19A RNF19B RNF213 RNF220 RNF38 RNH1 RNMT RNPC3 RO60 ROGDI RORA RORB RPL10 RPL10A RPL11 RPL12 RPL13 RPL13A RPL14 RPL15 RPL17 RPL18 RPL18A RPL19 RPL21 RPL22 RPL23 RPL23A RPL24 RPL26 RPL27A RPL28 RPL29 RPL3 RPL30 RPL31 RPL32 RPL34 RPL35 RPL35A RPL36 RPL36A RPL36AL RPL37 RPL37A RPL38 RPL39 RPL4 RPL41 RPL5 RPL6 RPL7 RPL7A RPL8 RPL9 RPLP0 RPLP1 RPLP2 RPRD2 RPS11 RPS12 RPS13 RPS14 RPS15 RPS15A RPS16 RPS17 RPS18 RPS19 RPS2 RPS20 RPS21 RPS23 RPS24 RPS25 RPS26 RPS27 RPS27A RPS27L RPS28 RPS3 RPS3A RPS4X RPS5 RPS6 RPS6KA2 RPS7 RPS8 RPS9 RPSA RRBP1 RSRP1 RTN3 RTN4 RUFY2 RUFY3 RUNX1T1 RXRA RYR1 RYR3 S100A6 S100B SAFB2 SAMD4A SAMD4B SARAF SASH1 SAT1 SAT2 SBF2 SCAF11 SCAPER SCARA3 SCARB2 SCD SCLT1 SCMH1 SCRG1 SDC4 SDCCAG8 SEC62 SECISBP2L SELENOP SELENOW SEMA3B SEMA4B SEMA4D SEMA6A SENP6 SEPTIN2 SEPTIN4 SEPTIN7 SEPTIN8 SERF2 SERINC1 SERINC3 SERINC5 SERPINA3 SERPINE2 SERPINI2 SET SF1 SF3B1 SFMBT2 SFPQ SFXN5 SGCD SGIP1 SGK1 SGK3 SH3BP2 SH3D19 SH3GL2 SH3GLB2 SH3PXD2B SHANK2 SHISA6 SHROOM3 SHTN1 SIK2 SIK3 SIL1 SIPA1L1 SIRPA SIRT2 SKP1 SLAIN1 SLC12A2 SLC14A1 SLC15A2 SLC1A2 SLC1A3 SLC1A4 SLC20A2 SLC22A17 SLC24A2 SLC24A4 SLC25A12 SLC25A18 SLC25A29 SLC25A3 SLC25A33 SLC25A36 SLC25A37 SLC26A3 SLC27A6 SLC30A10 SLC31A2 SLC35D4 SLC35F1 SLC38A1 SLC38A2 SLC39A11 SLC39A12 SLC3A2 SLC44A1 SLC48A1 SLC4A4 SLC5A3 SLC6A11 SLC6A8 SLC7A11 SLC9A9 SLCO1A2 SLCO3A1 SLF2 SLMAP SMARCA2 SMARCA5 SMG1 SMTN SMYD3 SNAP25 SND1 SNRNP70 SNTA1 SNTB1 SNX29 SOBP SOD1 SON SORBS1 SORCS2 SORL1 SORT1 SOS1 SOX2 SOX5 SOX6 SOX8 SOX9 SPAG9 SPARC SPARCL1 SPART SPATA13 SPATA6 SPATS2L SPCS1 SPCS2 SPECC1 SPEN SPIDR SPIN1 SPIRE1 SPOCK1 SPOCK2 SPOCK3 SPON1 SPP1 SPPL2B SPTAN1 SPTBN4 SQSTM1 SRCIN1 SREBF1 SREK1 SRGAP1 SRGAP3 SRP14 SRPK2 SRPX2 SRRM1 SRRM2 SRSF1 SRSF10 SRSF11 SRSF2 SRSF3 SRSF5 SRSF6 SRSF7 SSBP2 SSH2 SSPN SSR1 ST13 ST18 ST3GAL3 ST7 ST8SIA1 STAG1 STARD13 STARD3 STAT2 STAT3 STK3 STK32A STK33 STMN1 STMN4 STOM STON2 STPG2 STX16 STX8 STXBP5 SUGP2 SUGT1 SUMF1 SUMO2 SUN2 SUPT3H SVIP SYNE1 SYNJ2 SYNM SYPL1 SYT11 SYT17 SYTL4 TAB2 TACC1 TAF15 TAF1D TALDO1 TANK TAOK1 TAOK3 TARDBP TARS3 TBC1D1 TBC1D19 TBC1D22A TBC1D5 TBCA TBCB TBCK TBL1X TCF12 TCF25 TCF4 TCF7L1 TCF7L2 TDRD3 TEAD1 TECR TENM2 TENM4 TERF2IP TESK2 TF TGOLN2 THADA THRB THSD7A TIA1 TIAL1 TIMP2 TIMP3 TJP1 TJP2 TKT TLE4 TLK1 TLN2 TLR4 TMA7 TMBIM6 TMC6 TMCC1 TMED10 TMEM106B TMEM108 TMEM132A TMEM144 TMEM165 TMEM178B TMEM232 TMEM245 TMEM259 TMEM47 TMEM59 TMEM63A TMEM98 TMSB4X TMT1A TMTC1 TMTC2 TMTC4 TNC TNIK TNKS TNR TNRC6A TNRC6C TNS3 TOB2 TOGARAM2 TOM1L2 TOMM7 TPCN1 TPD52L1 TPM1 TPPP TPST1 TPT1 TRA2A TRAK1 TRAPPC12 TRAPPC9 TRIL TRIM2 TRIM59 TRIM8 TRIM9 TRIO TRIP12 TRPM3 TRPS1 TSC22D4 TSHZ2 TSPAN5 TTC14 TTC17 TTC28 TTC3 TTC7B TTLL7 TTN TTYH1 TTYH2 TUBA1A TUBA1B TUBB4A TUFM TUG1 TULP4 TUT4 TXNIP UBA52 UBAC2 UBB UBC UBE2D3 UBE2E2 UBE2G2 UBE4B UBL3 UBL5 UBN2 UBR1 UBR2 UBR3 UBR4 UBR5 UBXN4 UGGT2 UGT8 UNC79 UNC80 UPP2 UQCR11 UQCRB USP16 USP39 USP53 USP54 UST UTRN UTY VAMP2 VAPA VCAN VEGFA VEZF1 VGLL4 VPS13B VPS13C VPS28 VPS53 VSIR VTI1A VWA8 WBP2 WDFY2 WDFY3 WDPCP WDR11 WDR49 WDR6 WDR70 WFS1 WLS WNK1 WSB1 WWC1 WWOX XPR1 YAP1 YIPF4 YPEL2 YWHAB YWHAE YWHAQ YWHAZ YY1 ZBTB16 ZBTB20 ZBTB35 ZBTB7A ZBTB7C ZCCHC24 ZCCHC7 ZDHHC14 ZDHHC20 ZEB1 ZEB2 ZFAND3 ZFAND5 ZFHX3 ZFP36L1 ZFP36L2 ZFPM2 ZFR ZFYVE16 ZHX2 ZHX3 ZKSCAN1 ZMAT1 ZMIZ1 ZNF207 ZNF24 ZNF280D ZNF397 ZNF451 ZNF462 ZNF493 ZNF521 ZNF609 ZNF638 ZNF652 ZNF706 ZNRF3 ZRANB2 ZSWIM5 ZSWIM6

Column: mmc1.xlsx-Table_S6-Table_S6_The_expression_of_50_genes_associated_with_the_astrocyte_activation_trajectory
Genes (32): APOE AQP4 BCL6 CHI3L1 CHORDC1 CLU CTSD DDX17 DNAJB1 GFAP GRAMD2B HNRNPU HP1BP3 HSP90AA1 HSPB1 HSPH1 IGFBP5 METRN MT1F NUPR1 OGFRL1 PFKP PLCG2 PNISR PWWP3A SELENOW SERPINA3 SLC38A2 SLC5A3 SMTN SRRM2 SYNM

Column: mmc1.xlsx-Table_S6-Unnamed_1
Genes (42): APOE AQP4 BCL6 CHI3L1 CHORDC1 CLU CTSD DDX17 DNAJB1 GFAP GRAMD2B HNRNPU HP1BP3 HSP90AA1 HSPB1 HSPH1 IGFBP5 METRN MT-ATP6 MT-CO1 MT-CO2 MT-CO3 MT-CYB MT-ND1 MT-ND2 MT-ND3 MT-ND4 MT-ND5 MT1F NUPR1 OGFRL1 PFKP PLCG2 PNISR PWWP3A SELENOW SERPINA3 SLC38A2 SLC5A3 SMTN SRRM2 SYNM

Column: mmc1.xlsx-Table_S8-Unnamed_2
Genes (18): ANGPTL4 C3 CSF1 FGF1 FGF17 FGF2 FGF9 GAS6 GRN LGALS9 NAMPT NRG1 PDGFB PSAP PTN SEMA3B SPP1 VEGFA

Column: mmc1.xlsx-Table_S8-Unnamed_3
Genes (23): CD44 CDH11 CDH5 CSF1R ERBB3 ERBB4 FGFR1 FGFR2 FGFR3 FLT1 GPR37 GPR37L1 HAVCR2 INSR NUCLEOLIN PDGFRA PDGFRB PTPRC PTPRZ1 SDC3 SDC4 SORT1 TYRO3
